Paper: PMC6938334
Gene lists read by software from the paper's tables and supplementary files (Rummagene). Names were converted to human gene symbols, whatever the organism studied; row order is not kept.

Column: pone.0227072.s002.xlsx-S2-Unnamed_7
Caption: These variants were assigned to 25 distinct genomic loci (see Materials and Methods, and **S2 Table**)  25 risk loci determined after cross-referencing of eQTL and genetic data.(XLSX)  Click here for additional data file
Genes (24): CTSB, PTPRCAP, TMEM140, LDAH, SLC9A3, CFDP1, WDR18, WDR41, SLC22A3, CYREN, TIFA, LONP1, LIMA1, HLA-B, ZSCAN31, ZFP57, GNG10, BTN3A2, WDR91, RPS6KB2, GABRR1, LCN8, EMC2, SENP6

Column: pone.0227072.s002.xlsx-S2_mod-Unnamed_7; pone.0227072.s002.xlsx-S2_neu-Unnamed_7
Genes (24): SLC22A3, RPS6KB2, FAM167A, WDR41, WDR91, SENP6, CYREN, BTN3A2, LONP1, LIMA1, TIFA, TMEM140, EMC2, SLC9A3, PTPRCAP, HLA-B, LDAH, GABRR1, ZFP57, CFDP1, LCN8, WDR18, ZSCAN31, GNG10
